Gene lists read by software from the paper's tables and supplementary files (Rummagene). Names were converted to human gene symbols, whatever the organism studied; row order is not kept.

Genes (1282): AARS1, ABCA1, ABCA4, ABCB4, ABCB6, ABCC6, ABCC8, ABCC9, ABL1, ACAN, ACKR1, ACO2, ACOX1, ACTA1, ACTA2, ACTB, ACTG1, ACTG2, ACTL6B, ACTN1, ACTN2, ACTN4, ACVR1, ACVRL1, ADAM10, ADAR, ADCY5, ADGRV1, ADNP, AFF3, AFF4, AFG3L2, AFP, AGO1, AGO2, AHDC1, AIP, AIPL1, AIRE, AKAP9, AKT2, AKT3, ALB, ALDH18A1, ALG5, ALG8, ALPL, ALX4, ANK1, ANK2, ANKH, ANKRD11, ANKRD17, ANO3, ANO5, ANTXR1, ANXA11, AP1G1, AP2S1, APC, APOA1, APOB, APOE, APP, APPL1, AQP2, AQP5, AR, ARF1, ARFGEF1, ARID1A, ARID1B, ARID2, ARMC5, ASH1L, ASPRV1, ASXL1, ASXL2, ASXL3, ATAD3A, ATL1, ATM, ATN1, ATP11A, ATP1A1, ATP1A2, ATP1A3, ATP2A2, ATP2B1, ATP2B2, ATP2C1, ATP5MC3, ATP6V0A1, ATP6V1A, ATP6V1B2, ATP8B1, ATR, AUTS2, AVP, AXIN2, B2M, BAG3, BAP1, BARD1, BCL11A, BCL11B, BEST1, BFSP1, BICD2, BICRA, BMP2, BMP4, BMPR1A, BMPR1B, BMPR2, BPTF, BRAF, BRCA1, BRCA2, BRIP1, BRPF1, BUB1B, C19orf12, C1R, C1S, C3, C5, C9, CACNA1A, CACNA1C, CACNA1D, CACNA1E, CACNA1G, CACNA1H, CACNA1I, CACNA1S, CALM1, CALM2, CALM3, CAMK2A, CAMK2B, CAMK2G, CAMTA1, CAPN3, CAPN5, CARD11, CARD14, CASP10, CASP8, CASQ1, CASR, CAV3, CBL, CCDC88C, CCM2, CCND2, CCNF, CD46, CDC42, CDC42BPB, CDC73, CDH1, CDH11, CDH2, CDH23, CDH3, CDK13, CDK4, CDK8, CDKN1C, CDKN2A, CDON, CEBPA, CEBPE, CELA2A, CEP85L, CFAP43, CFB, CFH, CFI, CFTR, CHCHD10, CHD1, CHD2, CHD3, CHD4, CHD5, CHD7, CHD8, CHEK2, CHMP2B, CHN1, CHRNA1, CHRNA2, CHRNA4, CHRNB1, CHRND, CHRNE, CIC, CLCN1, CLCN2, CLCN3, CLCN7, CLPB, CLTC, CNNM2, CNOT1, CNOT3, COG4, COL11A1, COL11A2, COL12A1, COL17A1, COL18A1, COL1A1, COL1A2, COL2A1, COL3A1, COL4A1, COL4A2, COL4A4, COL5A1, COL5A2, COL6A1, COL6A2, COL6A3, COL7A1, COL8A2, COL9A2, COMP, COPA, COPB2, COQ2, CPOX, CPT1C, CPT2, CRB1, CREB3L3, CREBBP, CRELD1, CRX, CRYAA, CRYAB, CRYBA1, CRYBB2, CRYBB3, CRYGS, CSF1R, CSF3R, CSNK2A1, CSNK2B, CSRP3, CTCF, CTLA4, CTNNA1, CTNNA3, CTNNB1, CTRC, CUL3, CUX1, CUX2, CYCS, CYFIP2, CYP11B1, DACT1, DCC, DCHS1, DCTN1, DDB1, DDR2, DDX41, DDX6, DEAF1, DEPDC5, DES, DHDDS, DHTKD1, DHX16, DHX30, DHX37, DIAPH1, DICER1, DLG4, DLL1, DLL4, DLX3, DLX5, DMXL2, DNA2, DNAJB11, DNAJB6, DNM1, DNM1L, DNM2, DNMT1, DNMT3A, DPF2, DSC2, DSG2, DSP, DSPP, DTNA, DVL3, DYNC1H1, DYRK1A, DZIP1, EBF3, ECE1, EDARADD, EDN1, EDN3, EED, EEF1A2, EEF2, EFEMP1, EFTUD2, EGFR, EGLN1, EGR2, EHMT1, EIF2AK2, EIF5A, ELANE, ELN, ELOVL4, ELP1, ELP4, ENAM, ENG, ENPP1, EP300, EPAS1, EPB41, EPCAM, EPHA2, EPHB4, EPO, ERBB3, ERBB4, ERCC6, ERF, ERMARD, ESR1, ETV6, EVC, EVC2, EXT1, EXT2, EYA1, EYA4, EZH1, EZH2, F12, F13A1, F2, F5, FAM111A, FAM111B, FAR1, FAS, FBLN5, FBN1, FBN2, FBXO11, FBXO28, FBXW11, FBXW7, FGA, FGF10, FGF12, FGF14, FGF23, FGF8, FGF9, FGFR1, FGFR2, FGFR3, FH, FIG4, FIGLA, FLCN, FLI1, FLNB, FLNC, FLT4, FN1, FOXC1, FOXC2, FOXE1, FOXF1, FOXG1, FOXL2, FOXN1, FOXP1, FOXP2, FREM1, FRMD5, FSHR, FTL, FUS, FZD2, FZD4, FZR1, GABBR2, GABRA1, GABRA2, GABRA5, GABRB1, GABRB2, GABRB3, GABRG2, GANAB, GARS1, GATA2, GATA3, GATA4, GATA5, GATA6, GATAD2B, GATM, GBF1, GCH1, GCK, GCM2, GCNT2, GDAP1, GDF2, GDF3, GDF5, GDF6, GFAP, GFI1B, GHR, GJA1, GJA3, GJA5, GJA8, GJB2, GJB3, GJB4, GJB6, GJC2, GLI2, GLI3, GLRA1, GLS, GLUD1, GMNN, GNA11, GNAI1, GNAI2, GNAI3, GNAL, GNAO1, GNAS, GNAT1, GNB1, GNB2, GNB4, GNE, GP1BA, GREB1L, GRHL2, GRHL3, GRIA1, GRIA2, GRIA4, GRIK2, GRIN1, GRIN2A, GRIN2B, GRIN2D, GRM1, GRN, GSDME, GSN, GUCY2D, H1-4, H3-3A, H3-3B, H4C3, H4C5, HARS1, HCN1, HCN2, HCN4, HDAC4, HECW2, HEPACAM, HESX1, HFE, HIVEP2, HK1, HMBS, HNF1A, HNF1B, HNF4A, HNMT, HNRNPA1, HNRNPK, HNRNPR, HNRNPU, HOMER2, HOXA13, HOXA2, HOXD13, HPD, HSF4, HSPA9, HSPB1, HSPB8, HSPD1, HTRA1, HTT, IFIH1, IFITM5, IFNGR1, IGF1R, IHH, IKBKB, IKZF1, IKZF5, IL17RD, IL21R, IL6ST, IMPDH1, IMPG1, IMPG2, INF2, INSL3, INSR, IRF2BP2, IRF2BPL, IRF6, IRF8, ITGA2B, ITPR1, JAG1, JAK1, JARID2, JPH2, KANSL1, KAT6A, KAT6B, KAT8, KBTBD13, KCNA1, KCNA2, KCNA5, KCNB1, KCNC1, KCNC2, KCNC3, KCND3, KCNE1, KCNH1, KCNH2, KCNJ11, KCNJ2, KCNJ5, KCNK3, KCNMA1, KCNN2, KCNN3, KCNN4, KCNQ1, KCNQ2, KCNQ3, KCNQ4, KCNQ5, KCNT1, KCNT2, KCTD1, KDM1A, KDM3B, KDM4B, KDM6B, KIF11, KIF1A, KIF21A, KIF22, KIF23, KIF2A, KIF5A, KIF5C, KISS1R, KIT, KITLG, KLF1, KLHL24, KLHL3, KLHL7, KMT2A, KMT2B, KMT2C, KMT2D, KMT2E, KMT5B, KNG1, KPNA3, KRAS, KRIT1, KRT1, KRT12, KRT14, KRT16, KRT17, KRT2, KRT5, KRT6A, KRT6B, KRT74, KRT83, KRT9, LAMA3, LAMB3, LBR, LDB3, LDLR, LEMD3, LGI1, LGR4, LHX4, LIPC, LIPH, LITAF, LMBRD2, LMNA, LMNB1, LMNB2, LMX1A, LMX1B, LPL, LRP4, LRP5, LRP6, LRRK2, LRSAM1, LSS, LTBP2, LTBP3, LYZ, LZTR1, MACF1, MAF, MAFB, MAGEL2, MAP1B, MAP2K1, MAP2K2, MAP3K1, MAP3K7, MAPK1, MAPK8IP3, MAPRE2, MAPT, MARS1, MAST1, MAST3, MAT1A, MATN3, MATR3, MAX, MBD4, MBD5, MC4R, MCM2, MECOM, MED13, MED13L, MEF2C, MEFV, MEIS2, MEN1, MET, MFAP5, MFN2, MIB1, MINPP1, MIP, MITF, MKRN3, MLH1, MME, MMP13, MN1, MNX1, MORC2, MPEG1, MPL, MPO, MPZ, MRAS, MSH2, MSH6, MSTO1, MSX1, MSX2, MTHFR, MTOR, MVD, MVK, MYBPC1, MYBPC3, MYC, MYCN, MYH11, MYH14, MYH3, MYH6, MYH7, MYH9, MYL2, MYL3, MYL4, MYLK, MYO6, MYO7A, MYOC, MYRF, MYT1L, NAA15, NACC1, NAGLU, NALCN, NARS1, NBEA, NCDN, NCSTN, NEDD4L, NEFL, NEK1, NEUROD2, NEXN, NF1, NF2, NFE2L2, NFIA, NFIB, NFIX, NFKB1, NFKB2, NFKBIA, NIPA1, NIPBL, NKX2-5, NLRC4, NLRP1, NLRP12, NLRP3, NOBOX, NOD2, NODAL, NOG, NOTCH1, NOTCH2, NOTCH3, NPR2, NPRL2, NPTX1, NR2E3, NR2F1, NR2F2, NR3C1, NR3C2, NR4A2, NR5A1, NRAS, NRL, NSD1, NSD2, NTRK2, NUS1, OAS1, OPA1, OPA3, OPLAH, OPTN, OSMR, OTULIN, OTX2, P2RX2, P4HA2, P4HB, PACS1, PAFAH1B1, PAK1, PALB2, PANX1, PARN, PAX2, PAX3, PAX6, PAX9, PBX1, PC, PCGF2, PCSK9, PDCD10, PDE10A, PDE3A, PDE4D, PDE6B, PDE8B, PDGFB, PDGFRB, PDX1, PER3, PERP, PEX6, PHACTR1, PHF21A, PHIP, PHOX2B, PI4KB, PIEZO1, PIEZO2, PIGT, PIK3CD, PIK3R1, PIK3R2, PIKFYVE, PITX1, PITX2, PKD1, PKD2, PKLR, PKP2, PLCB4, PLCD1, PLCG2, PLEC, PLEKHM1, PLG, PMP2, PMP22, PMVK, PNPT1, POGLUT1, POGZ, POLD1, POLE, POLR1A, POLR1B, POLR1D, POLR2A, POLR3B, POLRMT, POT1, POU1F1, POU3F3, PPARG, PPM1D, PPOX, PPP1CB, PPP2CA, PPP2R1A, PPP2R5D, PPP3CA, PRDM16, PRDM6, PRDX3, PRKACB, PRKAG2, PRKAR1A, PRKAR1B, PRKCG, PRKCSH, PRKD1, PRLR, PRMT9, PRNP, PROC, PRODH, PROK2, PROKR2, PROM1, PROS1, PRPF3, PRPF31, PRPF8, PRPH2, PRR12, PRRX1, PRX, PSAP, PSEN1, PSEN2, PSENEN, PSTPIP1, PTCH1, PTDSS1, PTEN, PTH, PTH1R, PTHLH, PTPN11, PTPRQ, PUF60, PUM1, PURA, QRICH1, RAC1, RAC2, RAC3, RAD21, RAD51, RAD54L, RAF1, RAI1, RALA, RANBP2, RARB, RB1, RBM20, RBP4, RBPJ, REEP1, REEP2, RELA, RELN, REN, RERE, REST, RET, RFX7, RHAG, RHO, RHOBTB2, RIGI, RIPK1, RIT1, RLBP1, RNASEL, RNF13, RNF170, RNF213, ROBO1, ROBO4, ROR2, RORB, RP1, RP1L1, RPE65, RPL13, RPL5, RPS17, RPS19, RPS24, RPS26, RPS29, RPSA, RRAS2, RRM2B, RUNX1, RUNX2, RYR1, RYR2, SAG, SALL1, SALL4, SAMD9, SAMD9L, SAMHD1, SASH1, SATB1, SATB2, SCN11A, SCN1A, SCN1B, SCN2A, SCN3A, SCN4A, SCN4B, SCN5A, SCN8A, SCN9A, SCNN1A, SCNN1B, SDHA, SDHAF2, SDHB, SDHC, SDHD, SEC23A, SEC23B, SEC61A1, SEC63, SEMA6B, SERPINC1, SERPING1, SERPINI1, SET, SETBP1, SETD1A, SETD1B, SETD2, SETD5, SETX, SF3B2, SFTPA1, SFTPA2, SFTPC, SH3BP2, SH3TC2, SHANK3, SHH, SHOC2, SIK1, SIN3A, SIX1, SIX3, SKI, SLC12A2, SLC12A5, SLC12A6, SLC16A1, SLC16A12, SLC17A8, SLC1A2, SLC20A2, SLC25A11, SLC25A24, SLC25A4, SLC26A8, SLC2A1, SLC2A2, SLC2A9, SLC30A2, SLC33A1, SLC34A1, SLC37A4, SLC39A14, SLC39A5, SLC3A1, SLC40A1, SLC4A1, SLC5A2, SLC5A7, SLC6A1, SLC6A5, SLC7A9, SLCO2A1, SLFN14, SMAD2, SMAD3, SMAD4, SMAD6, SMAD9, SMARCA2, SMARCA4, SMARCAD1, SMARCB1, SMARCC1, SMARCC2, SMARCD1, SMARCE1, SMC3, SMCHD1, SMS, SNAP25, SNCA, SNRNP200, SNRPB, SOCS1, SOD1, SOHLH1, SON, SOS1, SOS2, SOST, SOX11, SOX17, SOX18, SOX4, SOX5, SOX6, SOX9, SPAST, SPEN, SPG7, SPI1, SPINK1, SPOP, SPR, SPRED1, SPTA1, SPTAN1, SPTB, SPTBN1, SPTBN2, SPTLC1, SPTLC2, SQSTM1, SRCAP, SREBF1, SRP54, SSBP1, STAG1, STAT1, STAT3, STAT5B, STIM1, STING1, STK11, STT3A, STUB1, STX1B, STXBP1, SUFU, SUPT16H, SUZ12, SYK, SYNE1, SYNE2, SYNGAP1, SYT1, SYT2, TAB2, TAOK1, TARDBP, TBC1D24, TBK1, TBL1XR1, TBR1, TBX1, TBX18, TBX2, TBX3, TBX4, TBX5, TBX6, TBXA2R, TCAP, TCF12, TCF20, TCF3, TCF4, TCOF1, TEK, TENM4, TERT, TET3, TFAP2A, TFAP2B, TFG, TGFB1, TGFB2, TGFB3, TGFBI, TGFBR1, TGFBR2, TGIF1, TGM6, THAP1, THBD, THPO, THRA, THRB, THSD1, THSD4, TINF2, TLK2, TLL1, TMC1, TMEM127, TMEM163, TMEM240, TMEM43, TMEM63A, TMEM98, TNFRSF11A, TNFRSF13B, TNFRSF1A, TNNC1, TNNI2, TNNI3, TNNT2, TNNT3, TNPO2, TNPO3, TNRC6B, TNXB, TOP2B, TOR1A, TP53, TP63, TPM1, TPM2, TPM3, TPO, TRAF7, TRIM71, TRIO, TRIP12, TRPC6, TRPM3, TRPM4, TRPS1, TRPV3, TRPV4, TRRAP, TSC1, TSC2, TSHR, TSPAN12, TTBK2, TTC21B, TTN, TTR, TUBA1A, TUBA4A, TUBA8, TUBB, TUBB1, TUBB2A, TUBB2B, TUBB3, TUBB4A, TUBB8, TUBG1, TWIST1, TWIST2, TWNK, TYR, UBA2, UBAP1, UBIAD1, UCHL1, UFSP2, UMOD, UNC45B, UQCRC1, UROD, USP7, VAMP2, VCL, VCP, VHL, VKORC1, VPS16, VPS4A, VWF, WARS1, WASF1, WASHC5, WDFY3, WDR11, WDR26, WDR37, WFS1, WNK1, WNK4, WNT10A, WNT10B, WNT4, WNT5A, WT1, XPR1, YAP1, YARS1, YWHAG, YY1, ZBTB18, ZBTB20, ZBTB7A, ZEB1, ZEB2, ZFP57, ZFPM2, ZIC1, ZIC2, ZMIZ1, ZMYND11, ZNF148, ZNF292, ZNF408, ZNF423, ZNF462, ZNF644, ZP3, ZSWIM6
Column: btaf305_supplementary_data.xlsx-Supplementary_Table_1-S1_List_of_gene_names_from_pathogenic_proteins_Genes_with_autosomal_dominant_inheritance_and_with_disease-causing_missense_mutations; btaf305_supplementary_data.xlsx-Supplementary_Table_3-Unnamed_1; btaf305_supplementary_data.xlsx-Supplementary_Table_3-Unnamed_24

Genes (420): A2ML1, ABCA1, ABCC6, ABCC9, ABL1, ACTL6B, ACTN4, ADAM10, ADCY5, ADGRL1, ADH1C, ADRB1, ADRB2, AFP, AGRP, AIP, AIRE, ALB, ALDH2, ALOX5, ALPL, ANGPT2, ANKRD17, ANXA5, AP1G1, APOA1, APOA2, APOB, APOE, APP, AR, ARHGEF10, ARID1A, ATP1A1, ATP8B1, ATXN7, AURKA, AVP, BACH1, BAG3, BEST1, BMPR1B, BUB1B, C1S, C3, C5, C9, CACNA1A, CACNA1G, CACNA1H, CACNB4, CALM2, CALM3, CAPN5, CCDC78, CCNK, CDK4, CELA2A, CELF2, CETP, CFB, CFC1, CFH, CFI, CHD1, CHD2, CHEK2, CHRNA1, CHRNB1, CLDN11, CLEC3B, CLPX, CNOT1, CNOT3, COCH, COL11A1, COL1A1, COL1A2, COL2A1, COL3A1, COL4A1, COL4A2, COL5A2, COL6A1, COL6A2, COL6A3, CRX, CRYAA, CRYAB, CRYBA1, CRYGC, CRYGD, CSF1R, CST3, CTNND1, CTSB, CUX2, CYP19A1, CYP2A6, CYP2C9, CYP3A4, DAB1, DCN, DEAF1, DEPDC5, DHX16, DIAPH1, DLL1, DLX3, DNAJB6, DNM1L, DVL1, EDN1, EED, EGFR, EGR2, ELANE, ELP1, EPO, ERCC6, ESR1, EYA4, F12, F13A1, F2, F5, FBP2, FGA, FGF10, FGF17, FGFR1, FH, FLNB, FN1, FOXE1, FOXN1, FOXP2, FTH1, FTL, GABBR2, GABRD, GBA1, GCM2, GDF11, GH1, GHR, GIP, GIPC1, GJB3, GJB6, GLI2, GLI3, GLS, GLUD1, GMNN, GNAI2, GNAI3, GNAO1, GNAS, GNAT1, GP1BA, GRIN2D, GSDME, GSN, H1-4, HARS1, HCK, HCN1, HCRT, HLA-DRB1, HMBS, HMMR, HNRNPA1, HNRNPDL, HNRNPR, HOXA2, HRAS, HRG, HS6ST1, HSPB1, HTR1A, IFITM5, IFNG, IGF1R, IGF2, IKBKB, IL6, INS, INSR, IRF6, ITGA2B, JAK2, KBTBD13, KCNH1, KCNJ13, KCNJ18, KCNK3, KCNN4, KCNQ2, KCNQ3, KDM1A, KDM4B, KDM6B, KIF1B, KIF2A, KIF3B, KIF5C, KIT, KMT2D, KNG1, KPNA3, KRAS, KRIT1, KRT1, KRT14, KRT16, KRT3, KRT6A, KRT6B, KRT86, LDB3, LDLR, LGI1, LIPC, LMNA, LMX1B, LPA, LPL, LRP4, LRP5, LRP6, MAF, MAP3K7, MAPT, MAST3, MATN3, MB, MBD4, MBL2, MDM4, MEFV, MEIS2, MEN1, MET, MFN2, MITF, MME, MPO, MRAS, MYC, MYCN, MYH3, MYL2, MYL3, NARS1, NEFH, NEFL, NFIB, NHERF1, NOBOX, NOL3, NOP56, NOTCH2NLC, NPPA, NR2F1, NR3C1, NR3C2, NRAS, NSD2, NTN1, OAS1, ODC1, OPA1, OPLAH, OPN1SW, P4HA2, P4HB, PARN, PAX4, PC, PDE8B, PDGFB, PDGFRB, PDYN, PER2, PIK3CD, PIK3R2, PITX3, PLAU, PLG, PLIN1, PMP2, POLR1A, POLR1D, POLRMT, POMC, PPM1D, PPP1R12A, PRKAR1A, PRKCG, PRNP, PROC, PRODH, PROM1, PROS1, PRPF3, PRPF4, PRPF6, PRSS1, PRSS2, PSAP, PSMD12, PSTPIP1, PTH, RAD21, RAF1, RALA, RARB, RB1, RBP4, REN, RET, RHO, RIGI, RNF13, RPS17, RPSA, RTN2, SAG, SASH1, SCN2B, SCO2, SCT, SDC3, SDHD, SERPINA6, SERPINC1, SERPIND1, SERPINE1, SERPING1, SETD1A, SFTPC, SGCE, SIX3, SLC17A3, SLC25A4, SLC2A1, SLC2A2, SLC33A1, SLC4A1, SLFN14, SMAD6, SMAD9, SMCHD1, SNAI2, SNRNP200, SOCS1, SOD1, SPINK1, SPOP, SPRY2, SPTA1, SPTB, SPTBN2, SPTLC1, SPTLC2, SRP72, STX16, TBX1, TBX18, TBX3, TBX6, TBXT, TCAP, TECTA, TERT, TET3, TFAP2A, TGFB3, TGM6, THBD, THRA, THRB, TLL1, TLR2, TLR3, TLR5, TMEM127, TMEM63A, TNF, TNFRSF13B, TNNC2, TNPO2, TOM1, TOR1A, TP53, TPM1, TPM2, TPM3, TPO, TRIO, TRPA1, TSPAN12, TTR, TUBA3D, TUBB, TUBB4A, UCHL1, UMOD, UROD, VAPB, VIM, VWF, WFS1, WNT10B, XRCC3, ZBTB7A, ZEB2, ZIC2, ZNF292
Column: btaf305_supplementary_data.xlsx-Supplementary_Table_4-S4_Non-pathogenic_missense_variants

Genes (391): A2ML1, AARS1, ABCB4, ABCC1, ABL1, ACTN1, ACTN2, ACVR1, ADAR, ADCY5, ADRB1, AIRE, ALG8, ALOX5, ALPK1, ANK1, ANK2, AP1G1, AP2S1, APC, APOA5, APOB, APOL2, APOL4, APP, AQP2, AR, ARL2, ARL3, ASXL3, ATL1, ATR, AVP, BMPR1B, BPTF, BRCA1, BRCA2, BRIP1, C1R, C1S, C5, CACNA1C, CACNA1D, CACNA1E, CACNA1H, CACNA1S, CAP1, CAPN5, CARD14, CARD8, CASP8, CASQ1, CASR, CCNF, CDC42BPB, CDH1, CEBPE, CEL, CETP, CFB, CFI, CHCHD2, CHD1, CHD2, CHD3, CHD4, CHD5, CHD7, CHD8, CHEK2, CHMP2B, CHMP4B, CHN1, CHRNA4, CLCN7, CLTC, CNNM2, COCH, COL11A1, COL12A1, COL1A1, COL3A1, COL5A1, COL5A2, COL6A1, COL6A2, COL6A3, COL7A1, COPA, COPB2, CPT2, CRB1, CRYGB, CRYM, CTNNA1, CTNNB1, CTNND1, DACT1, DAOA, DDR2, DEPDC5, DES, DHX37, DICER1, DIP2B, DNAJB6, DNASE1, DNM1L, DNMT1, DPP6, DTNA, DUSP6, EGFR, EGLN1, EHHADH, EIF2AK2, ELANE, EP300, EPHA2, EPHB4, EPHX2, EPOR, ERBB3, ERBB4, ERCC6, ETV6, EVC2, F12, F13A1, FAM111B, FAT2, FBN1, FBN2, FGA, FGFR2, FH, FHOD3, FLG, FLI1, FLNB, FLNC, FLT4, FUS, FUZ, FXYD2, GARS1, GBA1, GCNT2, GFAP, GLMN, GP1BA, GRIA1, GRIK2, GRIN1, GRIN2A, GRN, GSDME, GSN, GUCY2C, HCK, HDC, HECW2, HGF, HLA-G, HMCN1, HMMR, HNF4A, HSD11B1, HTR1A, HTR2A, IFNGR1, IGF1R, IL13, IL17RD, INSR, IRF3, ITGA2B, ITPR1, ITPR3, JAK1, JAK2, JPH2, JPH3, KAT6A, KAT6B, KCNA1, KCNB1, KCNC1, KCNJ18, KCNQ1, KCNQ2, KCNQ3, KCNQ4, KDM1A, KDM6B, KIF1B, KIF21A, KIT, KMT2A, KMT2B, KMT2D, KNG1, KPNA3, KRT1, KRT14, KRT2, KRT4, KRT5, KRT9, LAMA3, LDLR, LIPC, LMX1B, LPA, LTBP3, LZTR1, MATN3, MAX, MBD4, MBL2, MDM4, MECOM, MEFV, MET, MFAP5, MITF, MLH1, MMP13, MMP19, MPL, MS4A2, MSH2, MSH6, MTHFR, MTOR, MUC5B, MVD, MVK, MYC, MYH6, MYL2, MYLK, MYOCD, MYOF, NEFH, NET1, NF2, NFKB1, NFKB2, NFKBIA, NLRC4, NLRP1, NLRP12, NOD2, NOL3, NOS1, NOS3, NR3C1, NRIP1, NRL, NTN1, NTRK2, OPN1SW, PAFAH1B1, PALLD, PANK4, PARN, PAX2, PAX3, PBX1, PC, PCSK9, PDE8B, PDGFRB, PDX1, PIK3CD, PIK3R1, PKD1, PKLR, PKP2, PLA2G2A, PLA2G7, PLCG2, PLS1, PMP22, POLD1, POLE, POLR1A, POLR3B, PPM1D, PPP2R1A, PRKD1, PROC, PROK2, PROM1, PROS1, PRPF8, PRSS1, PSMD12, PTH1R, PURA, RAD54L, RALA, RANBP2, RASA1, REN, RERE, RET, RHAG, RIMS1, RIPK1, RNF2, ROR2, RPA1, RPS27, RTEL1, SAMHD1, SCN11A, SCN1B, SCN2B, SCN4A, SCN5A, SCN9A, SEC23A, SEC23B, SETX, SFTPA2, SGCE, SLC40A1, SLC4A1, SLC5A2, SLC6A1, SLC6A2, SMAD9, SMARCA4, SMARCAD1, SMS, SNRNP200, SON, SORT1, SOX4, SPG7, SPOP, SPTA1, SPTAN1, SPTB, SPTBN1, SPTBN2, SRCAP, SRP54, STT3A, STUB1, STX16, SYK, SYN2, TAS2R16, TBXA2R, TECTA, TEK, TGM6, THBD, TIA1, TIE1, TKT, TLR2, TMEM63A, TNC, TNFAIP3, TNRC6A, TNRC6B, TNXB, TOR1A, TP53, TP63, TPM3, TRAF3, TRIO, TRPA1, TRPC3, TRPM3, TSPAN12, TTF2, TUBG1, UBA2, UGT1A1, USP7, VAPB, VPS16, VWF, YARS1, ZMYM2
Column: btaf305_supplementary_data.xlsx-Supplementary_Table_6-S6_Pathogenic_and_non-pathogenic_variants_with_an_available_PFAM_seed_alignment

Genes (190): AARS1, ABCB4, ABL1, ACTN1, ACTN2, ADCY5, AIRE, ALG8, ANK2, AP1G1, AP2S1, APC, APOB, AQP2, AR, ATL1, ATR, AVP, BMPR1B, BRCA1, BRCA2, BRIP1, C1R, CACNA1C, CACNA1D, CACNA1H, CACNA1S, CASQ1, CASR, CDC42BPB, CDH1, CEBPE, CFB, CFI, CHD2, CHD5, CHD7, CHD8, CHMP2B, CHN1, CHRNA4, CLCN7, CLTC, CNNM2, COL1A1, COL3A1, COL6A1, COL6A2, COL6A3, COL7A1, CPT2, CRB1, CTNNA1, DDR2, DES, DICER1, DNM1L, EGFR, EIF2AK2, ELANE, EP300, EPHA2, ERBB3, ERBB4, ERCC6, EVC2, F13A1, FAM111B, FBN1, FBN2, FGA, FGFR2, FH, FLT4, GARS1, GFAP, GP1BA, GRIA1, GRIK2, GRIN1, GRIN2A, HECW2, IGF1R, INSR, ITPR1, JAK1, KCNA1, KCNB1, KCNQ1, KCNQ2, KCNQ3, KCNQ4, KIF21A, KMT2A, KMT2B, KMT2D, KPNA3, KRT1, KRT14, KRT2, KRT5, KRT9, LAMA3, LDLR, LMX1B, LZTR1, MATN3, MAX, MEFV, MET, MITF, MLH1, MPL, MSH2, MSH6, MTHFR, MTOR, MVK, MYH6, NLRC4, NLRP12, NR3C1, PAFAH1B1, PARN, PAX2, PAX3, PBX1, PCSK9, PDE8B, PDGFRB, PDX1, PIK3R1, PKD1, PKLR, PKP2, PLCG2, PMP22, POLD1, POLE, POLR1A, PPM1D, PPP2R1A, PRKD1, PROC, PROK2, PROM1, PROS1, PRPF8, PTH1R, PURA, RALA, REN, RET, RHAG, RIPK1, ROR2, SAMHD1, SCN11A, SCN1B, SCN4A, SCN5A, SETX, SFTPA2, SLC40A1, SLC5A2, SLC6A1, SMARCA4, SMS, SON, SOX4, SPG7, SPOP, SPTA1, SPTAN1, SPTBN1, SPTBN2, SRCAP, SRP54, STT3A, TBXA2R, TMEM63A, TP53, TP63, TPM3, TSPAN12, TUBG1, UBA2, USP7, VWF, YARS1
Column: btaf305_supplementary_data.xlsx-Supplementary_Table_6-Unnamed_16

Paper: PMC12122210 (part 1 of 2)
